Paper: PMC9122932 (part 19 of 23)
Gene lists read by software from the paper's tables and supplementary files (Rummagene). Names were converted to human gene symbols, whatever the organism studied; row order is not kept.

Column: 41598_2022_12610_MOESM2_ESM.xlsx-Supplementary_Table_S14-Unnamed_20
Caption: of patients in the BKT cohort are shown in Table 1 and Supplementary Table **S1**  Supplementary Tables
Genes (278): CCR3, GFRA3, DHFR, KEL, OBSCN, SKAP1, NPY5R, TRAF3IP3, LAMA5, CD160, STAP1, CR2, HACL2, CXCL9, SYNGR3, LAG3, DNAJB14, TECPR2, COX7A1, CTSW, THAP3, PTTG2, TBCC, MRPS2, SEMA6B, KIFC3, ZNF609, PGLYRP1, PARP11, NCK2, ABCF2, BORA, CCL4, CXCR6, S100A14, PPP2CA, FCRL2, HMGN4, KRT14, DRG2, MAPK12, LYL1, TREM2, PSRC1, C19orf53, ABI1, FGB, MPZL2, KLRB1, IFNG, LILRA5, GZMA, FCAR, SERPINI2, ARHGEF15, DCTN1, VCAN, CD209, GK2, EBAG9, DPEP2, MCHR1, SMAP1, TBC1D2, COL6A2, TOP1, ZNF154, COX6A2, MYBPC2, MOGAT2, ZNF263, COPA, CXCR5, CPN1, GDF5, DNAJB1, SLC24A1, APOC3, CYP2A7, UCP2, MRPL12, POU6F1, GNLY, ERH, TUG1, DSC1, MMRN2, IGSF6, SFN, IKZF4, MCF2, FTL, SULT2B1, TCEAL4, TFAP2C, ZAP70, EPB42, IL2RB, RELA, LY9, CEACAM19, SNF8, FST, RFX2, DYNC1H1, UBE2Q1, SON, TOR1A, GASK1B, RADX, VTI1B, ATP8B4, OGN, GPR183, GDI2, SPCS1, CSF1, MTIF2, GLRA2, GATA1, FANCE, FCER1G, AURKAIP1, IDUA, ZNF264, MCOLN1, CFH, IL5, KCNJ5, KRT1, URB1, TSC1, CBX6, APOH, GCM1, RAG2, TSLIG3A, MSL3, TP73, SIRPG, HEXA, FGF12, FN3K, CSF3R, GRIA3, PRX, PSPC1, SLC9A5, RETN, ITGA9, FOXP3, HOXD3, SCRG1, APOE, SPN, PWP1, PPL, LECT2, RING1, PRKCB, TNFSF18, PSMD8, POU3F1, HADHB, SLC29A3, MGST3, CCL22, IRF5, VWF, BAG2, CCL23, PTGIR, EPO, ENO1, ICOS, NCF2, DUSP8, BAAT, TPP2, IFNA2, NAA16, DAB2, DGKA, TOMM20, GPR18, TSPYL1, CYBB, SACM1L, HRC, CHRNG, HSD17B3, GPR25, KRT6B, CLDN3, IL18R1, CXCL10, EIF4G2, KIF3B, SETD2, HLA-DPB1, SYN2, FBXL4, GPC4, FLT3LG, P2RX1, COX7B, NDUFB1, NFE2L2, GP9, TCF21, CRHR2, RHD, FBXW4, PASK, MPL, SERPINB5, RPL8, DMWD, DR1, HADHA, PDE1B, E4F1, TBC1D16, FPR3, CEACAM1, GFI1, SOX18, CALCOCO2, S100B, FOLR2, KLHL3, FCN1, SGSM2, HRH2, LRCH4, CD101, YME1L1, POLR2A, CD84, GM2A, MTDH, PLCG1, CSNK2A2, GOLGA1, GRIK3, CLEC7A, ITGA3, HCCS, DPP4, NCAPD3, PABPC3, HES2, IFI6, CETP, SNTB2, MYOG, COL5A3, KCNJ14, FCER1A, HPGDS, GLO1, IL10RA, PRDM2, IL1A, RPL14, FZD3, GZMH, IL3RA, PFDN5, SERPINC1, AP1M2, ADAMTS8, GEM, PRDM10, SDC2, SDCBP, ZNF471, ESD

Column: 41598_2022_12610_MOESM2_ESM.xlsx-Supplementary_Table_S14-Unnamed_21
Caption: of patients in the BKT cohort are shown in Table 1 and Supplementary Table **S1**  Supplementary Tables
Genes (278): RAPSN, UBE2B, CD96, HSP90B1, ILF2, SLC19A1, COPB1, GOT2, HSPA4, HCFC1, PDZK1IP1, RAB25, YAP1, SFPQ, FDX1, GZMB, FMO1, GNG3, FOXC1, CHMP7, SAMSN1, AKAP3, HLA-DOA, GNLY, H3C1, CTRL, FBXW11, LAPTM4A, MATN1, TSGA13, ICOS, DCN, FBXO21, CPSF4, TPP2, GCNT2, HOXB2, SLC16A1, IMPDH2, FZR1, GPI, CLCNKB, FCRL2, TRAT1, HYAL2, SCARB2, GRM2, PAX8, GNA13, DUSP2, TLR7, PIKFYVE, BDH1, TACSTD2, ITGAL, BCHE, RAG2, SUPV3L1, CTBP2, CYC1, HACL2, FCER1A, WFDC1, USP36, E4F1, CRMP1, USP4, GJD2, CDC14A, GLB1, CELF4, TBX21, RRM1, HEXA, PSMD2, SH2D1A, SSR1, ITGB7, PTPN7, PRF1, DRG2, KCNN3, TBCC, EFNA5, GABBR1, ROBO4, LDHB, KLRG1, PLXDC1, HAS1, POU2F1, EIF4G1, IL12B, ITGA2B, DES, HDC, BHMT, IDE, FES, DCT, RPP38, LIMK2, COX7B, LTA, PSD, FKBP2, MRPS27, CTNNBL1, ZNF264, ETV3, SLAMF8, CTBP1, MYCT1, EPN2, HSPA6, ITK, RBM5, ARHGAP15, GRAP2, MRTFB, PCDHGC3, FLOT2, CRIP1, IL12RB2, MPL, LONP1, APOE, DDX41, FZD9, GPR65, ANAPC13, FNTA, EPRS1, GRIA3, IFNW1, TFAP2C, HNRNPM, MMP8, RPN1, ZMYM1, ZKSCAN3, RNF41, COL6A3, R3HDM1, RAB8A, PPP2R5C, HK3, FCN1, GGT1, UBA5, HCK, KCNK13, DYNC1H1, PFN2, KRT75, LPAR4, POU6F1, PRKG2, DDB1, S100B, LRP2BP, KIF22, EIF4EBP2, RRAS2, USP16, HLA-DQA1, GSTM5, APOH, ECT2, KALRN, DCC, ARSL, PYHIN1, P2RY13, OMG, GPR3, USP7, MAP3K3, GZMK, FLT4, NDUFB7, TRO, CXCR5, KLRD1, CXCR6, TRAF3IP3, CLEC1A, GOLGA4, RWDD3, CRYGA, TCTN3, CD163, METAP2, RFC2, MT2A, ADGRE2, DEPDC5, GRM6, CHRM2, DNAJB1, ERG, TIE1, TMEM40, TOR1A, P2RY14, DIDO1, DPP4, ZNF701, MSR1, ARHGEF1, SGCA, CABIN1, WWP2, CXCL11, SPIB, AP3B1, CCR5, HES2, XPOT, CD83, EAF2, IL1B, CXCL3, ROM1, RXRB, PREB, IL18R1, TCEAL4, HEXB, TXN2, MARCO, LAIR1, GAL3ST4, PRSS8, STAR, TFDP1, KANK3, PEX19, GPR19, HRC, KLRB1, WDHD1, DPT, FOLR2, CYTH4, COQ6, PLCL1, RGS1, IL5, KRT14, PKP1, DBX1, FCER1G, PODNL1, PTGER1, LTC4S, LRPPRC, INTS15, ITGB3, RPS14, EHF, SETD2, NCR1, SLC30A3, SLC4A5, PAX5, CCL23, CYP27B1, SLC25A44, CLIC2, CYBB, NFATC4, KRT16, MED31, IFT54, MPO, TMEM147, OLFML2A

Column: 41598_2022_12610_MOESM2_ESM.xlsx-Supplementary_Table_S14-Unnamed_22
Caption: of patients in the BKT cohort are shown in Table 1 and Supplementary Table **S1**  Supplementary Tables
Genes (266): ATP6AP2, MBD4, LAG3, PALMD, NMUR1, IL33R, SLC25A12, IL2RA, RASIP1, TRAP1, HEXA, FOXP3, IGSF6, RAPGEF6, CHRNA2, HEXB, RAB5B, FCER1G, RAPGEF1, RAD9A, CTNNBL1, TNFRSF4, KCNK10, UBE2D1, ELK1, PTPN13, GLUD1, LYL1, XRCC2, CX3CR1, KSR1, PTPN4, CD226, FES, LMTK2, FEN1, NDFIP1, GDF2, HCRTR1, BCL2L11, FGL2, DVL1, NQO1, FNBP4, FOXC2, FRMD4A, DHX58, CTLA4, ZNF200, DIO2, NFKB1, SF3A3, M6PR, ASGR1, TOP2A, ECT2, CLDN5, THUMPD1, DLX4, GPR171, DHRS11, SUB1, FDX1, ITGA9, CILP, MYBPH, CRYBA4, TMEM40, MS4A6A, ATP6V0D1, PTK6, KRT17, MSL3, MAPK12, SPIB, EXOSC5, DOLK, FOLR2, EMD, HTR3A, IK, XPOT, SELPLG, SLC35A2, DGKB, SLIT1, TEK, CD96, PRTN3, RAB25, FCMR, RGS9, GZMM, DYNC1LI2, AAK1, NNAT, IL12B, COX8A, BIRC5, IL21R, CSF2RB, ESS2, SNPH, MYBPC1, USF1, RNASE2, KCNJ5, TSHR, PLA2G4A, CXCR3, IL5, CD244, GNLY, KCNN3, FGFBP1, MMP19, DUSP11, APH1B, CIITA, TUB, FEZ2, SERPING1, DHX34, ARPC1A, G0S2, FOLR3, KCNMB1, TRO, INSL3, INSM1, TFCP2, GRIA1, STX8, RNF34, PCDH12, TMEM184B, DSTN, IFNG, APOH, MPO, ZNF205, H3C1, TRADD, TULP4, KCNK7, S100A6, FCN1, IL1A, HDLBP, LTK, CEP152, ITGAX, ARSL, LTC4S, PRKAG1, EOMES, CPAP, LRRN3, GZMH, MRPS31, HNRNPH1, PDE4B, RFC5, COL5A3, DENND5B, DAB1, CFB, COL8A2, CEACAM1, PTPRC, EPRS1, SSTR3, LAMA5, HAUS3, ZFC3H1, SMC6, MOG, TSHB, SETD1B, PHF20L1, PRKG1, EXO5, CFI, ELK4, IRF4, FTO, JAK3, HNRNPA0, SMC5, PPM1B, ANKRD55, PEX12, KRT16, GUCY2D, HK3, HAND2, ITGA2B, BCAT1, RPL38, MYOF, GGA2, MKRN2, PHKG1, NDUFA8, GYG1, GPR17, REM1, CYP2A7, IPCEF1, CSF1R, ROS1, CCR7, MMADHC, GZMA, S100A2, CYBA, CCL24, HADHB, ITK, TCOF1, ADM2, EPCAM, S100A14, DOC2B, PPP2CA, PRKACG, NPM1, MASP1, SIGLEC1, GIPR, FST, NACA, RPE65, TCL1A, GALR1, HNRNPL, SDS, ADGRG3, KRT1, DPEP2, TRAF1, GRIK3, GJB1, CORIN, TACSTD2, IL17A, TACO1, SS18L2, ADGRE3, GABRA1, FRMPD4, GPR153, TACR3, KLRD1, NOL9, MRPL12, EPB41, NOTCH4, CYP19A1, HAS1, CYP27A1, FOXD1, ACTR1A, FLT1, GABRA4, NCR1

Column: 41598_2022_12610_MOESM2_ESM.xlsx-Supplementary_Table_S14-Unnamed_23
Caption: of patients in the BKT cohort are shown in Table 1 and Supplementary Table **S1**  Supplementary Tables
Genes (259): GLE1, GABRB2, MAB21L2, ELP3, IL18RAP, ERCC4, SYNGR3, DIPK2B, EGR2, SERPINC1, NAA16, LY86, GAD2, CXCR6, CFAP298, IDO1, SEMA6B, AGK, ZAP70, WDFY3, PRSS8, CA5B, CHRM5, OBSCN, HS3ST2, LILRB1, ERN1, CCR6, SLAMF1, CSTF2T, TGOLN2, DPF2, MARCO, KRT17, KIF2A, HOXA3, RAB25, CRYBB1, IL1B, IL26, IGFBP2, CLDN6, MUSK, CDK5RAP1, DGKG, WNT1, DNM1, TTN, SH2D1A, LPAR4, ITGAL, ASGR1, INHBC, FRMD8, GLT8D1, INKA2, FCMR, MDH1, RAD23B, SLC6A7, ZBP1, FPR2, DHX58, GOLGA1, IBSP, FZD2, SIPA1L3, H2AZ1, DNTT, FCER2, ZNF471, ARHGEF1, POP5, TIE1, KDR, SERPINB10, GRIA3, SFPQ, NUP98, LAIR1, AAAS, MSR1, YAP1, SPCS1, ADAM12, SOX11, HIC1, LSR, IL10RA, FLT1, ZFPL1, DPYSL3, EBI3, EML3, PTGDR, FLT3LG, FPR3, CTSG, HDLBP, DACH1, TBC1D5, HADHB, FLNC, WBP11, ICA1, FLT4, SOX18, LHX1, FDX1, BCL11A, TOP2B, MST1R, MYBPC2, KARS1, LCK, BHMT, PFN2, LTA, PLD2, TRIM32, MCM9, STAB1, LAD1, MDN1, CYP17A1, VWF, IL5RA, ETS1, RAI14, KCTD5, KDM6B, AMZ2, SEC24A, RBM34, PYHIN1, DAD1, COL13A1, LY9, RASA2, NUDCD3, LILRB4, GPR15, PJA2, MYH11, AP1M2, FGR, ARHGEF5, XRCC2, SNPH, PYGM, ACD, SGCA, SCNN1A, IL18R1, KCNK5, PTPRCAP, GATA1, EDNRB, TUBG1, NDUFS8, SCNN1D, TCOF1, TOMM7, STAG3, MCM4, ELN, H4C6, CD19, IFT54, INPP5B, GGPS1, HDAC1, SOX15, GOLGA3, S100A12, HMGCL, DCN, MEFV, PRL, TNFSF11, HCFC1, DHX16, TNFRSF4, KLRF1, CMKLR2, CXCL10, ECT2, TBX5, SLC2A2, RBL2, ERGIC3, MED31, ITK, MTIF2, TOX4, WDR76, SYN3, GPR18, IL24, C1R, MS4A2, FNBP4, ARSL, HOXD3, NCKAP1L, MYOM1, GRM2, GK, GZMK, BEST1, RAB8A, DPT, FANCE, PCGF3, ATF2, PEX2, ANKRD55, NTRK1, ALDH1A2, PTGIR, VAMP2, GOLGA4, UAP1L1, TCN2, PEAR1, AAK1, P4HB, SLC39A14, CIITA, GZMB, BAG2, ADNP, GJA4, PRMT3, NPY2R, IFNW1, S100A14, CYBB, HK3, HELZ, MAP3K9, KRT1, KCNQ2, PNP, NACA, STX16, SP140, PRKG1, IL3, OLIG2, TMEM39B, OSM, PGLYRP1, RRM2, FOLR2, EPRS1, FOSB, ICMT, PLXDC1

Column: 41598_2022_12610_MOESM2_ESM.xlsx-Supplementary_Table_S14-Unnamed_24
Caption: of patients in the BKT cohort are shown in Table 1 and Supplementary Table **S1**  Supplementary Tables
Genes (251): PLXNB3, ZNF76, PRPH2, P2RX7, IL17A, XCL1, MMP17, RGS1, EBI3, HCRTR1, DDX3X, ATP9A, CD96, GABRG2, GMPR, FGF7, GYPE, ICOS, MMRN2, OSBP, KCNQ3, GALNT3, RNMT, HS3ST2, GLO1, IL5, FN1, MICB, ZNF426, C19orf53, IGFBP3, LTB, BAAT, TRIM25, SPINT1, MYBPC1, CDK10, MMP19, DNM1, GABPB1, C4BPA, TPSAB1, LAMP1, CPLX2, CCNB2, HINT1, CYP19A1, HNRNPM, GASK1B, REC8, ABTB2, MYBPH, VSIG4, IGSF6, DEFB1, GYPA, ROBO4, JAK3, SMARCA4, CDC50B, S100A14, LPAR3, DAB1, HMGCL, PTK6, IBSP, SIRPG, PIGF, SORCS3, STAP1, KCNN3, GK2, ITIH4, FPR1, SPI1, SLC5A5, IFT38, IL18RAP, STRA6, NUDC, CLDN5, TBX21, ZBTB40, DGKB, LRRC36, ZNF528, GGT5, TCF20, NCR1, APPBP2, RIPOR2, MYL4, TRIM27, GPR4, LCN1, DNMT3A, NUBP1, CXCR3, FCGR2B, TMEM50A, KLHL9, DPYS, GPR171, UBAP2, NOL9, DDX24, IGF2, FCMR, POU6F1, CNR2, COPS6, HEXA, IFNB1, CMKLR2, HDC, IL2RA, ENO1, MAP3K3, PRRG2, MIER2, EXOSC5, COL8A2, GOLGA4, HPS1, PDCD6IP, ADAM12, ADAM20, WASL, SDF2, MPL, LAD1, SGCG, DLEC1, TOMM20, TNFRSF13B, CD1A, LYVE1, GRIK1, FNDC3A, PDZK1IP1, HTT, SPTAN1, GTF3C1, S100PBP, HRC, DHX8, FPR2, ID1, TRAF3IP3, EVC, MMP9, GZMH, ILF2, HIF1A, LAMA3, DPF3, SDS, CD180, ERBB3, DCTPP1, DUSP2, TMEM11, PFN1, SLC12A1, LILRB1, FASLG, ZBTB11, CRTAM, SON, CD28, HELZ, HELLS, PRDX6, PNN, ZNF764, PRKG1, MT2A, GRAP2, LSM5, PI3, PRDX4, KRT1, SRPRB, MS4A3, RNH1, PGF, SERPING1, PLTP, ZNF16, PADI4, FDX1, NFYA, SERPINC1, ITGA2B, MED13L, CSHL1, FPR3, TCF21, ITGAX, TESK1, CBY1, GYG1, SULT2B1, ABCA6, CRABP2, TRMT112, TECPR2, ZNF91, FXYD7, RAE1, FLT4, ITGA6, NPR1, PTTG2, ZNF154, ARHGEF1, LCP2, PREB, TXNL4A, CXCL9, GZMM, RXRG, KCNJ14, VNN2, LGALS1, PODNL1, GNG7, FCGR3B, PDCD1, GNLY, ZNF750, ZNF609, KCNA5, TGM3, MYO7A, CYLD, EIF4G2, HYAL2, PRDM4, LEPROTL1, CD101, PRDX1, SLC6A12, FTL, TBC1D16, RAPGEF6, ASGR1, KLRG1, LMOD1, MTRF1, EEF1D

Column: 41598_2022_12610_MOESM2_ESM.xlsx-Supplementary_Table_S14-Unnamed_25
Caption: of patients in the BKT cohort are shown in Table 1 and Supplementary Table **S1**  Supplementary Tables
Genes (246): LTC4S, GRM4, HNRNPH3, GAD1, FST, KCNN3, RRH, ITGAX, LAMB3, NAA16, CNKSR1, ANKRD55, NSD2, CERT1, SNAPC2, LAMA3, CLEC10A, MMP28, FCN1, MAPRE3, MAF, BAG3, DGKG, RYK, PSD, BUD31, FBXL8, NUDT9, TPO, ELN, SUPV3L1, MYBPC2, IL3, INSM1, P2RX7, FASTKD2, MYOF, PLAGL2, SLC25A12, HLCS, CYP21A2, ST8SIA2, TSLIG3A, GATA6, CD96, HIF1A, KLC1, ST14, CLEC5A, ZKSCAN3, TNXB, C1R, ATXN10, MORC2, TCF21, MTHFD2, CYBA, IL12RB2, CUZD1, SUPT6H, B3GALT5, HDAC1, MTG1, NME3, PPP2CB, CHMP7, COX6A2, GPI, HEXA, FCRL2, COL5A3, NCF2, MTF1, ACD, HTR2B, SON, IL2RB, PAX5, GNAT2, ITGA9, HMGB2, IL21, DPYSL3, BHMT, CYTH4, GP1BA, TBX4, KRT6C, DDX24, INTS5, VIM, MNDA, PTGIR, HAND2, PRP4K, TCL1A, ACBD3, PRDM2, FKBP15, EPN2, ARHGEF15, EIF2B2, FPR2, TGM3, SPN, FZD2, LIMS1, SERPINC1, MAB21L2, GDI2, GIMAP4, FTL, ERF, GPR171, MYO1F, C2, GNLY, VCAN, TUT1, LTB, DLG2, IPO5, IGFBP5, ITK, DUSP15, RPS6KB1, POLR3E, SLC6A11, SLN, PCIF1, GNAL, GIPR, HESX1, DSP, NEK2, GJA4, ATXN7, ZBTB39, GLG1, HPCA, GOLGA8A, MYB, ATF6, TSPAN32, HOXD3, IDUA, NPM1, FFAR2, LILRB4, DEFA6, CIITA, MYCT1, RPN1, F13A1, LIMA1, ASCC1, GSTT1, PIK3IP1, MGAT5, SRY, DR1, ZNF22, KLRK1, ALG8, INPP5B, BAAT, MAPK13, MINPP1, SYNGR3, KIFC3, RPL38, ESR2, GYPB, PRL, DPF3, CORO2A, MPO, GYG1, KCNJ5, SIGLEC8, SNRPN, HCK, CELA2A, TAL1, PLXNA2, FNBP4, DNAJB14, FCER1A, CD180, VWF, RPS6KC1, KCNMB4, C1QB, SNRPD1, ACAP2, ZNF444, GZMH, PLCG1, P2RY14, TFCP2L1, ICOS, IL33R, S100A6, FCGR2B, ISLR, GDF5, GZMM, P2RY10, ZNF446, RBM39, ELP3, APOE, ITGB4, MYO16, CUBN, ZMYND11, MYF6, PSMA2, ADAMDEC1, GTF3C1, FAP, CD1B, NOTCH4, PWP1, CUEDC2, USP6, TADA2A, HEXB, MS4A6A, NDUFB3, SHANK1, CBY1, ERCC1, GZMA, P2RX1, WWP2, C5, PRMT3, KCNA3, GMFB, ETV3, HSPA4, PRG2, ELL, BTG3, IL12B

Column: 41598_2022_12610_MOESM2_ESM.xlsx-Supplementary_Table_S14-Unnamed_26
Caption: of patients in the BKT cohort are shown in Table 1 and Supplementary Table **S1**  Supplementary Tables
Genes (243): MUSK, EDC4, SPTA1, GMIP, OAT, MYH1, STAG2, DCTPP1, USP36, AKAP4, SERPINB10, IFITM2, TRAF3IP3, FAM107A, FRK, TPR, SEC24A, FKTN, VPREB3, LAMB3, CD72, MS4A5, LAMA4, IDO1, C6, NMUR1, USP7, PRRG2, DAZL, TSGA13, AKAP6, HNRNPA1, SMAD2, TBX1, GOLGA4, MC4R, FBXO21, YAF2, NCF2, S100A10, PNOC, CIITA, HIBCH, MLLT3, HTR2A, CCR9, GRAP2, GZMA, LILRB1, FPR3, GLE1, GDF5, SGCD, TMEM59, GNAO1, SGSM2, DLGAP5, HNRNPU, ITGB6, HOXD3, ZBED2, EIF4E2, DOK2, FCAR, GPR183, DEF8, PSMA6, ST8SIA2, TPT1, CYP11A1, GRSF1, GRM6, FCRL2, IL24, IDUA, DYNLRB1, SPINT2, USP16, FPR1, ZNF239, MYO6, ICOS, HPS1, ETF1, ITGAL, EDN2, GZMH, FAM234B, HCK, GIMAP6, TNPO1, FBXL5, SNX1, LYL1, IFNG, SP140, CLEC4E, BHMT, RNF2, GNB1, DYNC1I1, GZMB, RPS21, CD96, PRX, CDC25C, GPR19, CHI3L1, DEFB1, PDCD11, KDR, PSMD10, TRPC4AP, FBLN2, GPN3, PRDM11, LPO, POP5, GLB1, AKR7A2, VSIG4, TPP2, PTPRB, CLPP, MAST1, BAAT, NOVA2, THBD, CYFIP1, BCL2, GPR52, NUDCD3, LAG3, TNFSF18, KCNK7, GUCA1A, CD1C, OBSCN, NUP98, LY9, SUPV3L1, TNNC2, PAX5, MYOZ2, NTHL1, VPREB1, HSD17B3, KCNN3, HSP90AB1, KRT1, DCN, ATXN7, SERP1, TNFRSF12A, RIPOR1, TSGA10, HRH1, VAPA, DVL3, YME1L1, FCER2, PIP4K2B, NFE2L2, DCAF10, TBX5, PPP2R5D, MARK3, SERPING1, RGS1, KLRG1, UBASH3A, GYPE, PURA, MMRN1, HK3, IL18R1, KCNG2, COL14A1, LY6D, MED17, LMTK2, NKG7, IGF1, SNED1, SLC25A32, HYAL2, MMP9, TNFRSF4, CCR2, NOX3, HIPK1, NCAPH, PRDX1, TMC6, HLA-DRA, PLA2G7, GPR171, RAC1, GLI2, AFTPH, XPO1, RETREG3, EDN3, KANK3, USP47, CXCR3, PYHIN1, SUV39H1, EFNA2, DNAJB1, GIMAP4, RRS1, MYBPH, PAK2, SETD1B, HES2, ILF2, SLC12A4, MIF, C4BPA, TRAT1, MPL, IL4, GFI1B, ETV5, IL5RA, GNG5, GPD1, RXRB, NDUFS6, RPS6KC1, FLT3LG, RGS13, POU6F1, CPA2, PSMA4, MYO1F, XPOT, EBI3, CCL1, KSR1, IREB2, ITK

Column: 41598_2022_12610_MOESM2_ESM.xlsx-Supplementary_Table_S14-Unnamed_27
Caption: of patients in the BKT cohort are shown in Table 1 and Supplementary Table **S1**  Supplementary Tables
Genes (235): HLA-DRB1, ACSL3, SH3GL1, RPL38, PNN, ATP2C1, TNNI1, TRH, CPB1, GNG3, HMGN4, CEPT1, NUDCD3, ZNHIT3, HTR2B, ITGAX, HEXB, MELK, TCF3, HBB, PPP1CA, GIN1, KRT6C, IL18RAP, UBXN4, KDM6B, HSPA6, USO1, CD1E, SPTAN1, HMGA2, FEZ2, UBN1, TCL1B, CRTAM, IL5, KLRB1, BHMT, FOXP3, IRAG2, FBN1, MICAL3, EIF3E, ELF3, ZC3H13, TCF21, ZNF221, COPS7A, HACL2, LEPROTL1, MTMR3, P2RX7, NCK2, NKAPD1, ATXN2, HSPB6, S1PR4, HBEGF, HCK, NCKAP1L, BAG3, NTRK1, CD93, GPR171, GZMA, ISLR, CLEC5A, TCL1A, SIRPG, CD96, DAD1, KCNN1, C4BPB, NDUFB2, MAP3K9, CYSLTR2, LIME1, CHMP7, DDX31, POLR1G, CDC7, GDF3, LAIR1, TRAF1, MYH2, NR2C1, TSBP1, EME2, GPR18, IL12RB2, LPAR3, OLIG2, LCP2, CD200, GRB2, EYA3, KLF15, HAS1, TPO, GZMH, MAPK3, VENTX, FPR2, CDT1, PSD, SERPINB5, MMP19, CCL8, TREM1, FRK, MPO, LOXL1, ZMYND11, PAX5, GOLGA3, GPR15, DIO2, HK3, PCNA, GZMM, MYF6, MAGEB1, CFP, FGF7, FLVCR2, PIK3R2, GOT2, IL10, FCAR, PAX2, KIF1A, RAB3IL1, NUP50, CSTF2T, FKBP15, CXCR3, SGCG, C8A, DYNLT1, MRPS11, ZNF155, SFN, IFNAR1, CCL13, ICOS, PTPN12, IFI44L, MTR, KDR, DLG2, RAPGEF6, ZNF239, FCER1G, TEK, IL9, ROBO4, HTR1B, GIMAP6, GDF5, PRDM10, MORF4L2, SSNA1, SCARF1, MAN2A2, ITGB7, GZMB, MEFV, TAF10, C5, CLCA2, FGL2, AGFG1, LGALS1, NFKB1, LTA, MFN1, SOX15, INHBC, USF1, RNF121, RAG2, ARHGEF15, HUWE1, PIGF, HAUS3, OSM, NEFL, PGAM2, XPC, GPD1, DCST2, CNIH4, JAG2, TBCC, PLEKHM2, POU2F2, FLT3LG, NUP210, PPBP, PLXNB3, DIPK2B, CD101, NOL12, GNAS, MLLT1, AMOTL2, HESX1, LAMC2, MYBPC1, MYO16, IL7R, C1R, DEF8, GNLY, CHMP2A, DCHS1, HNRNPD, MS4A2, PRSS8, RRAS2, H2BC3, CD180, SERPING1, EIF4G2, ATG7, RBBP7, HEXA, CCL7, TMEM40, WDFY3, DCT, CSRP3, DPP6, STATH, SF3B4

Column: 41598_2022_12610_MOESM2_ESM.xlsx-Supplementary_Table_S14-Unnamed_28
Caption: of patients in the BKT cohort are shown in Table 1 and Supplementary Table **S1**  Supplementary Tables
Genes (224): ATL2, FCN1, ADGRG3, IL2RB, PDCD2, SPIB, PRF1, GGA2, PRG2, MBTPS1, RNF7, ITGA9, MMRN2, HSF4, GPR25, MMP9, MGAT5, MIF, GTF3C1, HYAL2, RNH1, MS4A3, KCNJ15, TUT4, MTIF2, TPO, KCNJ10, LTB, KCNJ1, CD40, HK3, SGCB, LAMP1, NOP53, LAPTM4A, CUBN, DSP, H2BC14, STAP1, RHOF, MAK, IGF2BP3, HERC3, FGG, ITGAX, PHKG2, MLANA, ZC3HAV1, WDR33, RAPGEF1, GRSF1, N4BP3, HEXB, MS4A6A, ARL6IP4, EIF3G, TBL2, QPCT, RELB, DNAJC7, MYOZ2, TERT, FABP3, TNFSF11, PRDM2, FRS3, RECQL4, TSC1, FPR3, KCNC3, KCNQ2, MAPK13, TNNT2, SYN3, MTG1, MMP17, RFC2, ENTR1, ATP8B3, PTGES, LTB4R2, SIRPG, FRS2, ABTB2, HBD, UCP3, FCRL2, C8B, CAVIN2, MYBPC2, HNMT, MED13L, SIM1, ITIH3, PKP1, NTRK1, FOXC2, IL12B, ENPEP, ERH, DYNC1I1, HADHA, GINS1, FGFBP1, NECAP2, MS4A2, GATA3, C6, TNFRSF4, CCL17, HLA-F, MRTFA, PRTN3, ZBTB1, NOTCH4, IL18R1, CD209, PSMD8, ICOS, PTTG2, CXCR6, GNG7, DCHS1, PNOC, TFDP1, RAB3GAP1, RPL38, PIWIL2, HOXA5, PHKG1, LEPROTL1, SULT2B1, SP140, ZNF771, P2RX7, SETD5, RABGEF1, GZMK, MAPK3, NKG7, CIAO3, NFATC4, FKBP15, H2BC13, DPYSL3, C5, HTR2B, CD84, ACTR1A, HNRNPA0, HDLBP, RPS16, ASPN, LHFPL4, CUEDC2, LTC4S, THADA, TFCP2L1, NEUROD2, JAK3, CD2, CFAP298, GPR4, ITK, HAUS3, HIC1, IL3RA, ADAMDEC1, TSPYL1, PPRC1, GPR132, MMRN1, PEX19, RNASE2, SERPING1, FCN2, KRT10, RBM5, NRBF2, C1S, XPOT, TPP2, FSHB, PKLR, BACH2, GSTO1, ZNF219, NCK2, YLPM1, MYH6, IL2RA, CSN1S1, C1R, LIN28A, GPM6A, CXCR2, TIE1, CDK10, GYG1, YEATS2, DDOST, VPREB3, MFN1, LAG3, EPHA8, P2RX1, SSR1, GZMB, CLEC5A, NMUR1, ITGA2B, LIN7C, CCN4, SLC6A4, GPR171, NFKB1, MAX, LUM, MYH1, POLR2J2, CCL22, DNAH14, IL10, CDKN2AIP

Column: 41598_2022_12610_MOESM2_ESM.xlsx-Supplementary_Table_S14-Unnamed_29
Caption: of patients in the BKT cohort are shown in Table 1 and Supplementary Table **S1**  Supplementary Tables
Genes (226): FCRL2, SIGLEC8, TAOK3, FSHB, TBX5, PFDN1, MAGEH1, MYBPH, CD209, SLC1A2, KDM3A, IL10RA, TCF21, LYL1, NCR3, TSC22D3, PTGER1, MYH2, SACM1L, STX4, NPLOC4, ASAP2, HIF1A, PDLIM4, KCNQ3, TNK1, DOLK, MEA1, FZD2, MEST, GDF10, OSM, GZMH, NGLY1, SOX14, KIF20B, SLC29A1, MYH7, KIF2A, KLRB1, IFI6, SLC6A13, KRT5, PSMA2, MGST3, LCK, MACF1, TPO, GZMM, SPAG16, EDA2R, KIF26B, ZNF324B, FGF8, ITGAE, GPR18, NNAT, LGALS1, S1PR2, C6, PRKG2, ATP6V1H, FXYD3, C2, H2BC17, TNKS2, TRAT1, GZMK, MYCT1, FIBP, GPR171, REC8, UBP1, C8G, ZAP70, H3C1, SIT1, PLXDC1, GTF2H1, IDO1, MAN1A1, NOVA2, NUDT9, HOOK2, KCNJ5, H2AX, IL18RAP, CCL18, CLEC1A, FAM193B, SYPL1, VIM, DNASE1L2, USP4, FDX1, TOP2B, IFI16, RPS21, METTL9, GPR15, SHANK3, ERC2, SIPA1L3, LEP, HRH4, ADAM20, LAMB4, FABP6, HES2, HPSE, UGP2, WDR45, SLAMF8, LAT, GPR65, FLNC, AP1M2, POU2F2, TREM1, KRT2, ICOS, CD93, SERPINB5, PIKFYVE, CLDN5, TNFRSF4, MIP, PIK3CG, POU2F1, RAB25, HCK, ACAP2, CDC14A, EPN2, POLR3E, JOSD1, VPREB1, HHEX, FGR, CEP250, HSPA6, PTGIR, LAMP1, SMG5, ADAMDEC1, IPO5, WDR18, SERP1, MSL3, SNX17, TSPAN32, GPR132, HDLBP, DPP6, PTGER3, C8A, ATP1B4, IGL, PGLYRP1, NCAN, RNASE3, KARS1, TMED9, LEMD3, ADAT1, NAGPA, SLTM, BCL2L11, RNASE2, ZNF609, CCL8, PRDM4, POLE2, OSBP, AQP3, KIR2DL1, NFKBIL1, FMO2, HAL, POU4F2, C1R, EIF2B2, MRPL12, CRTAM, EFNA2, ADI1, SNUPN, PGK1, PAX5, DUSP2, PRPSAP1, RAB1A, NFRKB, GRAP2, CCL3, PILRA, HSPA4, CCDC198, DNASE1, MGAM, TROAP, MAPK13, P2RY14, GRIA2, HMBS, CORO2A, ARHGAP15, NME8, GGA2, RAB3D, HOXA7, C1S, KDR, ARHGEF15, KCNMB1, NCK2, NXF1, SEMA3F, KCNJ1, MYB, ESD, ADAM21, TXNDC9, NUCLEOLIN, FNBP4, WDR43

Column: 41598_2022_12610_MOESM2_ESM.xlsx-Supplementary_Table_S14-Unnamed_30
Caption: of patients in the BKT cohort are shown in Table 1 and Supplementary Table **S1**  Supplementary Tables
Genes (219): CACNA1G, ZNF200, ZNF35, SH2D3A, PRMT3, PLCB2, CCR9, LILRA1, IFI27, DPEP2, LTA, GJB4, HTR2B, CGGBP1, MRPL24, MSTN, CDC14A, LSM14A, FBXL8, CLEC4E, C4BPA, MTR, RPRD2, SETD1B, SERPINA6, ELOC, PGR, TBX21, HIVEP3, RARA, PSMA6, HOXA10, LAIR1, ZAP70, PLA2G7, SSR2, TBCC, KRT6A, GPR68, NOX3, C8B, ASTE1, IDE, MTMR2, LY6D, SEC61A1, PRG2, GRID2, DUSP11, NPY, IGSF6, FAP, GOLGA3, KLRG1, EMCN, IKZF1, TNFRSF4, FPR2, EYS, HAND2, DPAGT1, TRIM32, B3GAT1, FOLR2, C2, RNF121, HIPK1, IKZF3, SHC1, INTS5, GLT8D1, FNTA, IL2RB, COPS2, KCNJ14, H3C3, OMD, MAP2K1, NMUR1, KCNJ5, GOLGA4, SORCS3, CDHR1, UBASH3A, SLC39A1, TRAT1, FN1, FABP7, TMEM40, PSMA4, COX7A2L, MLC1, TRADD, GZMM, TNFRSF13B, HMGB2, TERT, USP6, SLC66A1, FABP3, IFI44L, IL26, KYNU, CD180, NPL, RAB8A, HLA-DQA1, LTBR, MMRN1, MTHFR, MS4A4A, CIAPIN1, CCL22, RASGRP2, RALA, EIPR1, M6PR, GPATCH8, CCL8, SIGLEC1, P2RY13, HMOX2, SLC6A12, MLLT1, HAUS3, TRIM27, RENBP, PABPC3, LCK, DND1, S100A14, MS4A3, SLC35A2, P2RX1, MFAP4, PKP1, NCK2, TKTL1, ALG5, GGNBP2, MYL1, LCN1, GZMB, C8A, USF2, MYL6, KRT19, CCL1, USP36, MYH6, RPS3, TRIOBP, GZMA, GZMK, KANK3, GCNT2, PRKCB, MEFV, KIF22, ADAM21, VWF, MSR1, LYL1, PRSS8, DIDO1, CUL7, EBF2, F2RL2, NKG7, RRAS2, RPL5, EPHA3, KLC1, ATP6V1H, PSMB7, CD244, PLXDC1, TTLL5, HSPA4, MANEA, HSPA6, PLEC, SHE, C1S, SLC17A4, SLC12A8, GPR171, CYLC2, MYF6, MGAT5B, MPHOSPH6, CHST5, KIR3DL2, PLXNB3, SPAG9, REC8, ACAP1, IL18RAP, SCNN1D, RPS11, HLA-DOB, HIF1A, NCR1, PAQR5, PCGF3, HIC1, HRH4, CLCA4, CNKSR1, AFF2, THAP10, PTGDR, STAP1, PTRH2, ADAM18, GMIP, CLEC3B, ICOS, HEYL

Column: 41598_2022_12610_MOESM2_ESM.xlsx-Supplementary_Table_S14-Unnamed_31
Caption: of patients in the BKT cohort are shown in Table 1 and Supplementary Table **S1**  Supplementary Tables
Genes (220): MLC1, PCDHGA11, IGSF6, VPREB1, KLRB1, NAA16, TREM1, LGALS1, GPR183, ADAT1, TYROBP, SLC35A2, PGK1, LONP1, HRH2, PRG2, COPS6, PRF1, CLCA2, CYSLTR2, AKAP6, LTC4S, RPL15, MYL6, UBAC1, NPTX1, RPS16, BCL10, FABP6, STARD7, LTB4R2, LILRA2, CIITA, RBM3, RENBP, DNAJB1, LIMS1, S1PR4, KRT6B, IL2RA, IRF4, SNPH, PYGM, TRAT1, MAP3K3, PIK3CG, PRDX4, KLHL3, GRIK1, NTRK1, NDUFA8, ESS2, FXYD3, OGN, EME2, PVR, FBLN2, CDC14A, TSPAN32, SIGLEC1, TMUB2, COMMD9, NCK2, PRDX6, MMP17, SLAMF8, NARS1, KTN1, BCAS2, TBC1D17, MRGPRE, XPNPEP2, KCNQ4, GJB1, ZNF629, STAP1, S100A2, TBX21, CD247, LAMP1, CCL7, KIF3B, H4C3, HLA-A, MYL2, PTGIR, IL2RB, RGS13, PRG4, SLC12A4, GZMK, AP1M2, FAM186B, F9, C4BPA, GREB1, BTN2A1, KCNK13, NKG7, KIFC3, HCK, MYO16, B3GNT3, SLC17A1, LDB3, P2RY10, UBN1, LIN7C, GDF5, FUBP1, PSMC5, MGP, SNX2, H3C1, OFD1, IFI35, RHD, PRKCB, FGB, PNOC, STX18, HPS1, LYL1, RPS24, CCL23, TMEM39A, FXYD7, GZMB, MYH1, G6PC1, SCAMP3, MTCH1, CAND2, CYP2A7, ITGB1BP2, PAFAH1B2, SLC30A4, C1orf116, HOXA11, ZNF207, HHEX, NDFIP1, GRSF1, GIMAP6, ASTE1, MAPK3, S100A12, KDR, STK11, IARS1, KDM6B, WNT2, FGF9, MMP25, CFH, SERBP1, KIR2DL1, PTPN4, HSPA8, GZMA, SLC15A3, MXD1, CXCL9, HS3ST2, RAB14, CDO1, TEK, IL12B, SIT1, SLAMF1, SLC11A1, GZMM, TBC1D13, MCHR1, C4BPB, PNMA2, MEIS2, RAG2, SOX18, AHCTF1, MMP19, HAVCR2, TRPM3, NMI, EXOC1, SCARF1, HRC, LEF1, QRSL1, HAND2, MYL12B, KPNA2, SLC6A13, GNLY, FOXP3, P2RY13, TRAF3IP3, C8G, GABPA, DRD4, GMPPA, MEFV, FPR2, HSPB6, FCN1, HIPK1, LEPROTL1, SH3TC1, LILRB1, SGMS1, PAK2, C8B, DDX31, CD93, NFATC4, LAG3, MAST1, MYH7, GGA2, GDF10

Column: 41598_2022_12610_MOESM2_ESM.xlsx-Supplementary_Table_S14-Unnamed_32
Caption: of patients in the BKT cohort are shown in Table 1 and Supplementary Table **S1**  Supplementary Tables
Genes (217): GZMB, RAB27B, MYL3, ERAL1, NCK2, FGFBP1, SNX2, SIPA1L3, DRD5, PIK3R2, SRRM2, LUZP1, IL21R, PHF20L1, NDUFA8, GLUD1, MLH3, RNF41, C4BPB, FBXL7, KDM3A, IL2RB, STX4, IDH3B, TNFSF14, POU2F2, DNAJA1, SLAMF8, GPR137, ZNF750, MMP19, LIME1, KRT14, LAMP1, ZBTB11, RAB25, HOXB2, PWP1, RNASE2, ZNHIT6, RBBP7, KCNN3, ZFPL1, SASH3, ARFRP1, HDLBP, CLEC1A, AKR7A2, KLF1, DLEC1, P4HB, MNDA, LILRA1, ZMYM4, H4C12, TSPAN1, CDC14A, MYL11, GRM1, EDC4, CCL8, FGF12, MS4A6A, NRBF2, MS4A4A, ANKRD55, ZNF197, MROH7, SNX17, CD4, MLF1, LILRA3, PRPSAP1, LTA, BAG2, C5, MSR1, ISLR, BMP10, KDELR1, RPUSD2, FBN1, PLCB2, CEBPA, OSBP, NSMAF, GK, CAND2, MMP12, KIR2DL4, SMAD2, VPREB3, MGAT5, SOX15, HLCS, LCP2, RALA, PTPRA, GALR1, TMEM70, HK3, NFKBIL1, SNRPF, IL18RAP, IFT46, TRADD, MTF1, SPIB, GCC1, CNKSR1, ORC1, FBXL8, ENGASE, CD27, C8G, HCK, ROBO4, FAM76A, NUBP1, MRTFA, GZMK, RXRB, MYL1, YIPF1, HAMP, MYH2, TBX21, KEL, MYLK, S100A8, ELOC, TYROBP, LAMP3, EIF6, PRMT5, RPP38, SMAD5, PRTN3, PTGDR, CIRSR, TCL1A, ANGPTL7, IL2RA, DTNB, FOXC1, DHX16, PLCL1, PAPPA2, IL17RC, YAF2, SP110, PDCD1LG2, NAP1L4, RRM1, TCL1B, SLAMF1, UBA3, HADHA, FOXP3, MBOAT7, HLA-DOB, CD244, RELA, FGF9, ABT1, GPR3, DPY19L4, ICOS, FBXL20, NEDD8, F13B, PCDH8, RYR3, LDHB, HSPA8, NHEJ1, TCF20, NCF2, HNF1B, FN3K, RIC3, KLRC3, SERPINA6, COG2, GPR171, ARPP21, LILRB2, ADARB1, HYAL2, MPL, TNPO1, ICMT, CCL7, SCAMP1, DHX32, KLRB1, TNFSF18, XPNPEP2, NEU1, IFT38, P2RX1, CYP2C19, EMP1, PRSS8, RB1, TNXB, GRIA3, GZMM, CDC40, NDUFS8, HERC1, TIE1, MAP3K9, GPSM3, SLC66A1, VAMP8, SERPINI2

Column: 41598_2022_12610_MOESM2_ESM.xlsx-Supplementary_Table_S14-Unnamed_33
Caption: of patients in the BKT cohort are shown in Table 1 and Supplementary Table **S1**  Supplementary Tables
Genes (216): EBF2, S100A9, SNX3, KLRD1, UBE2D1, AMOTL2, CFI, MSR1, BAG2, S100A14, AGAP2, RRM2, GNL3, IDUA, RGS13, C8A, STAP1, EMILIN1, H2AX, TNFSF18, USP5, ITK, DLEC1, PSMB7, NCF2, FGF6, TMEM259, HCK, MLLT3, HDAC5, MNAT1, DAPK2, IL26, RANGAP1, STIL, GRM7, GMPR, CLIP1, MAP4K1, RNASE3, CDO1, LILRB3, FOXD1, TREM1, SLC38A3, NDUFB3, TFEC, SPINT1, HAO2, ABCF2, POLQ, ABTB2, S100A2, HLCS, GZMH, GDF9, STUB1, MUC6, IL2RA, CUEDC2, GPR4, TREML2, MAN2A2, PCDHGC3, EMCN, TERT, MYL2, PRG2, SLC18A2, BCL2L10, PSMD9, AGK, NR2F2, FST, AKR1C4, FCN2, PRDX1, MGMT, SLC35A2, MYH6, SGSM2, MIOS, HRH4, TRAT1, KYNU, NOTCH4, NKAIN2, RFC2, NUMB, CDC14A, KRT6C, FBXO41, AGFG1, TREM2, AMZ2, CORO7, QRSL1, DNASE2B, MTHFR, IL4, POU2F1, SYPL1, TRADD, STK39, LAMP1, LILRB2, BUB3, DENND1A, ARPP21, LILRA3, RENBP, SLC25A14, CCL24, KIF22, SIRPG, ASTE1, COPS2, SAMD3, P2RX1, STX18, MYO1F, DCC, SH2D1A, GZMA, GMNN, PCDH12, LRIG2, HK3, SPEG, DOCK9, FGF14, TRA2B, JRK, RASIP1, DMAC2, FGFR1, HAS1, IL21R, P2RY10, HOXB3, MPZL2, ERBB2, C5, ICOS, SDHB, GZMM, LTA, MYO9B, CD300A, KLRC4, TYROBP, RAE1, TTLL4, CYBB, SIGLEC1, NCK1, KRT16, TRAF3IP3, KIAA1614, MTO1, LTB, MZB1, GSG1, SHANK1, MYOG, KIR2DS4, TMEM50A, PZP, MARCO, OMD, AP1M2, NPY5R, RNGTT, RBM19, MMP19, VAV1, MOCS2, FAM107A, IFIT2, CGRRF1, LILRA2, TFAP4, IFNG, NDUFC2, PMCH, MC4R, DEF8, CAT, PTPN6, NARS1, PTTG1, SCAMP1, PLXNA2, OXTR, TBC1D16, SPIB, IFNA10, RUSF1, PPP4R3A, HDAC1, TEX264, AAK1, NDUFB6, KLRG1, PODNL1, LAX1, PRKCB, HLA-DQA1, STAB1, FGF12, SLTM, ARHGAP15, POLR2A, VEPH1, FRS3, FBXL7

Column: 41598_2022_12610_MOESM2_ESM.xlsx-Supplementary_Table_S14-Unnamed_34
Caption: of patients in the BKT cohort are shown in Table 1 and Supplementary Table **S1**  Supplementary Tables
Genes (209): SERPINB9, ZNF638, SRC, IL7R, POLR3E, LILRB2, SYPL1, HLA-A, GABBR1, BTNL8, C8A, SAMSN1, MKRN2, FTO, MN1, DPP6, TMEM39A, OSM, SIGLEC8, KIRREL1, MFN1, MGAT2, PRELP, UQCRC2, PPP1R13L, UPK3A, HDLBP, SYT11, RPL5, DSTN, CAMLG, P2RX7, GZMB, NUSAP1, GIMAP4, GZMK, SOX18, MYH7, TXNL1, GPR171, MAP9, TAOK2, CCR9, SNRNP70, GNAT1, LST1, P2RX5, HIPK1, HOXB6, TRIP11, SMAD2, RNASE2, FRS2, PCOLCE, MMP25, ARHGAP17, LPAR3, CD68, KALRN, MBD4, BAG2, TSPAN13, NACA, TNFRSF17, TRADD, NDUFS2, ZNF32, TLL2, PAK2, MAPK13, HIC1, C1orf116, ZNF639, PRDX4, HNRNPUL1, S100A8, NCF4, NDUFS8, GRIK3, STARD7, RRH, CNKSR1, DNAI2, MGST3, FGF12, KIF2A, NDUFS3, TNFAIP6, YLPM1, TSHB, AMZ2, PTPN7, P2RY13, MT2A, HOXA3, HLA-DQA1, HRH4, CCL7, RO60, IL10RA, SCN3A, TCTN2, SPATS2, IL5, SLC25A44, MSL3, FOXC2, WBP11, CPB2, EPCAM, STIL, LILRB1, SIGLEC1, OXA1L, FKBP2, HMGN4, ST14, DPEP2, EYS, PREPL, SNUPN, MYOZ1, ZMYM4, NUFIP1, FCF1, RBM34, HK3, NOTCH4, PLA2G7, LY9, PAX5, SERPINA6, TFEC, LGALS1, MSR1, SIRPG, ZNF154, HSPA6, C8G, ARHGAP33, KIR3DL2, HINT1, GABRA1, FRS3, JMJD6, TRAF1, VNN1, DLEC1, GNAL, NPPA, CD84, PAPPA2, MAPK12, NKD1, SF3B5, SOX15, DNAJB14, OGN, RRP9, CCL4, RIBC2, TCL1B, AFTPH, PPP3R1, ABCA6, HAUS3, FIP1L1, MED6, KLRG1, SLC66A1, IGFBP2, ID2, PSMC5, VWF, CEBPA, IFIT1, TPO, ECD, EMCN, MAX, MARCO, KLRD1, POU3F1, NDFIP1, PRTN3, FGG, TMEM39B, MPO, SF3B4, MYL3, NRAP, MYH1, FGF14, LZTR1, TLR7, SRP9, LAMP3, TMEM147, ZFPL1, TNFSF14, STX4, KRT17, DYNC2I1, RABGGTA, IL3RA, RAB27B, NXPH3, CD37, MYL6
